Source: Rummagene, which extracts columns of genes from supplementary tables. Genes are given as human symbols even where the study used another organism, and not in the table's order.

Genes (5): APTX, ATM, FXN, SETX, TTPA
Column: tre-06-368-7522-1.nxml--Unnamed_1
Caption: recessive ataxias have been well described in several recent reviews2,3 and are summarized in **Table 1**  Features of Ataxia Syndromes Associated with Involuntary MovementsDystoniaATMAPTXSETXFXNTTPA

Paper: PMC4950223
